Paper: PMC12030260
Gene lists read by software from the paper's tables and supplementary files (Rummagene). Names were converted to human gene symbols, whatever the organism studied; row order is not kept.

Column: pathogens-14-00381.nxml-Table_3-Gene
Genes (6): CARD16, SASH1, GAPDH, SIGIRR, LY96, CD55
